Source: Rummagene, which extracts columns of genes from supplementary tables. Genes are given as human symbols even where the study used another organism, and not in the table's order.

Genes (377): ACACB ESF1 C10orf71 ARPC5 ZNF416 NEGR1 RHBDD2 GRM5 RASSF2 ZFP69B TRMO TTN MTMR4 ATRIP TMEM181 MAPK1 BTBD7 ZNF516 SYT7 ANKRD36 BBS9 HMX3 DSP RBM24 GABRR2 ATXN7L2 HS2ST1 RAB27A GYS2 ZNF780B ABCA13 ZNF473 KCNB2 CEP78 MUC16 TCP11L2 CSTF3 KRTAP12-2 VASH1 ZDBF2 HK2 PAK5 DDX11 ZNF20 MTFR1 ZMYND8 PCNX1 BICDL1 KBTBD13 PLCB1 SPATA13 SELENOP WDR26 OR10A5 DENND1B SLC4A8 STAP1 CHRNA5 PHF20 FAM193A GPRASP1 SLC6A2 LNX2 WIPF3 MYH15 HAO2 PSG7 CEP162 FLT1 ACSM6 ZNF841 DOC2A ACCSL LAMB2 STK4 VRTN MAGI3 HTR4 SEMA3B KIR2DL1 SIDT1 LRTM3 TCERG1 STARD9 URAD C2orf68 RTN2 TAF12 MAGEL2 KIAA1671 FOXE1 CHRNB3 LRPPRC LAMC3 NR3C2 RGS9BP LAMA4 WDR70 CC2D2A NUP160 MCMDC2 PRR14L CHAT PTPRK ZSWIM6 COL4A1 HPSE ZNF470 INSR FBF1 TMEM79 CDHR1 GIN1 NHS ZNF391 MED13L ASCL1 EFCAB11 AHNAK NRDE2 DEF6 HYDIN CNOT1 UNC13B FCN1 RPS6KB1 PRR5 KMT2A CEP350 EPN3 RXYLT1 TAAR8 NPAP1 OLFM3 GATB TRPC3 CDH5 HAT1 RNMT RP1 GOLGA5 DNAJC16 KIF21A POLR2A GAL3ST3 RGS6 MAST4 RIMKLB SLC6A17 CIC ANLN ZNF729 TMEM132D LEUTX SV2B NAP1L3 STMN1 ZNF488 SIGLEC14 ANKRD30A USP46 BICDL2 DCC MPP2 EPB41L4A SYN2 MCL1 TINF2 TEC PTCHD4 LTB4R ARMC1 ZSCAN26 RB1 KIF18B MCC RGS22 HARS2 MYO3A INTS2 SLFN11 KRTAP16-1 NCOR2 ANKRD35 AGPAT1 GUCY2D UGT8 KRI1 MTCL3 LEKR1 TSPAN2 DNAH5 RHBG C7orf25 VCF1 FAM221A DNAH1 WIPI2 XPO4 TRPM8 GNAQ SLC35D1 NABP1 CDKN2B GCN1 SAMD9 ASTN2 ZNF440 SLC30A6 SPTBN1 ZNF749 AGO1 SIN3A PKHD1L1 CNTN5 CDHR2 DNA2 GPR27 IAPP ZNF91 KAT6A FAM184A MAST3 A4GNT LAS1L USP53 BCLAF1 ZFHX4 BEGAIN NOTO TAF1 MUC5AC SACK1G IRS4 DPYSL3 ANKRD49 SLC9A4 ADGRF4 CCDC38 RLN2 UGDH SLC35B2 CDC42EP1 GON4L KRAS HNF1B PRR23C TRIM5 SPRY2 ZNF337 ZNF665 KLRC3 CARMIL2 AKNAD1 KAT7 NLRP6 RNF216 IGSF9B CDK5RAP2 DUSP11 CNGA2 ALB CEMIP2 ZNF620 SPANXN3 MS4A14 RESF1 FHDC1 TRABD2A SYNE1 HRNR TANC1 EMSY PRPF18 TENM3 IPO9 CHSY1 CLN6 PKN2 FMN1 NRG1 BCAN FAT3 LYAR ABCB5 STRA6 CD99L2 QTRT1 FNDC1 SP140 RAB44 ZNF226 CAPRIN2 CCR6 IL12RB2 RALGAPB COL6A5 HLA-DQB2 ART3 FLRT2 ZNF479 NECAB2 ZNF727 IMPG1 FBP1 CDC42BPA HS6ST3 IRAG2 EIF1B UNC13C NRXN2 ZFAND4 TNPO3 VARS2 HYI LRRC7 TTC6 NRF1 DBF4B GSAP PAPSS2 NUMB EDRF1 VWA3B ZNF846 COL11A1 SYNM MC2R ERI2 ANXA13 EFCAB6 SGO2 SFI1 KSR1 NEDD1 ANKRD28 MTHFD1L IQGAP3 GP5 MYLK ERV3-1 LRRC14B ZIK1 UPF3B OR52D1 ALCAM SLC12A1 TLR4 POLR2H SOCS5 SLITRK5 APOL6 ENTHD1 SRPK2 NDST4 DNHD1 ZNF483 MEDAG SH2D4A OR52A5 RYR2 UBE3D ZKSCAN5 IFT81 HCAR3 GPR15LG CD244 EPHA1 DST NANOGNB TWSG1 CASR CSMD2 TXNDC11 SENP1 SLC66A3 PDPR
Column: 12967_2017_1138_MOESM2_ESM.xlsx-Sheet1-Unnamed_6

Paper: PMC5322599
